Gene lists read by software from the paper's tables and supplementary files (Rummagene). Names were converted to human gene symbols, whatever the organism studied; row order is not kept.

Genes (7): GIMAP5 PTN CALD1 GIMAP7 ZNF277 KLRG2 DENND2A
Column: v1.xml-Table_1-Genes

Paper: PMC3027848
